Paper: PMC5378805
Gene lists read by software from the paper's tables and supplementary files (Rummagene). Names were converted to human gene symbols, whatever the organism studied; row order is not kept.

Column: mp2016241a.nxml--Target_genes
Caption: cells, predicting lower expression of MIR137/MIR2682 that was then also proved with 3C assays (**Table 3**)  Functional genetic variants successfully identified at psychiatric risk lociaMIR137/MIR2682ZNF804APCLOGRM3AS3MTDRD2CACNA1C
Genes (6): AS3MT, DRD2, PCLO, GRM3, ZNF804A, CACNA1C
